Source: Rummagene, which extracts columns of genes from supplementary tables. Genes are given as human symbols even where the study used another organism, and not in the table's order.

Genes (9): SELL, CD8A, CTLA4, CD44, CD69, HAVCR2, CD274, CD4, FOXP3
Column: PTR-40-5988-s001.docx-0-Antibody

Paper: PMC13636107
